Source: Rummagene, which extracts columns of genes from supplementary tables. Genes are given as human symbols even where the study used another organism, and not in the table's order.

Genes (6): ELSPBP1, F10, F11, F12, H1-0, HSPB8
Column: pgen.1000426.s004.doc-0-individual
Caption: region of approximately 105,000 base pairs between genes At3g60440 and At3g60730 (Table S2 and **Table S3**)  Pollination phenotypes in two NIL3.2 F3 families that segregated for self-compatibility.(0.04 MB DOC)  Click here for additional data file

Genes (7): ARHGEF15, BAG6, C6orf47, CLIC1, F2, F3, GPANK1
Column: pgen.1000426.s004.doc-0-individual_1

Paper: PMC2650789
